Paper: PMC5754830
Source: Rummagene, which extracts columns of genes from supplementary tables. Genes are given as human symbols even where the study used another organism, and not in the table's order.

Column: ol-14-06-7171.nxml--Gene
Caption: for RNA polymerase II 3, ATPase sarcoplasmic/endoplasmic reticulum Ca2+ transporting 3 and claudin 3 (**Table I**)  Information regarding the downregulated genes containing hypermethylated regionsSIPA1PLEKHB1CRYL1MEIS2ELL3ATP2C2CBFA2T3ATP2A3FXYD1BACE2ALDH1L1DDAH2SOBPCLDN3RARRES2AK1PTGDSMAOB
Genes (18): AK1, ALDH1L1, ATP2A3, ATP2C2, BACE2, CBFA2T3, CLDN3, CRYL1, DDAH2, FXYD1, LIPG, MAOB, MEIS2, PLEKHB1, PTGDS, RARRES2, SIPA1, SOBP
